Paper: PMC8551830
Gene lists read by software from the paper's tables and supplementary files (Rummagene). Names were converted to human gene symbols, whatever the organism studied; row order is not kept.

Column: fgene-12-743738.nxml--Gene
Caption: we also selected the top 10 hub genes through the cytoHubba App in Cytoscape (**Table 2**)  Top 10 hub genesCDK1CDC20CCNB1BUB1CCNB2CDCA8BUB1BKIF2CBIRC5NDC80
Genes (10): BIRC5 BUB1 BUB1B CCNB1 CCNB2 CDC20 CDCA8 CDK1 KIF2C NDC80
